Paper: PMC12503277
Gene lists read by software from the paper's tables and supplementary files (Rummagene). Names were converted to human gene symbols, whatever the organism studied; row order is not kept.

Column: ppat.1013549.s010.xlsx-Sheet_1-Symbol
Genes (1504): A1BG, A2M, A2ML1, AAMDC, AAMP, AARS2, AASDHPPT, ABCD3, ABCF1, ABCF2, ABT1, ACAP1, ACIN1, ACLY, ACP1, ACSL1, ACTB, ACTC1, ACTL6A, ACTN1, ACTN2, ACTN4, ACTR1A, ACTR2, ADAR, ADI1, ADIPOQ, ADISSP, ADRM1, ADSL, AFM, AGT, AHCY, AHCYL2, AHNAK, AHSG, AIFM1, AIMP1, AIMP2, AIRE, AK2, AKAP11, AKAP8, AKAP8L, ALB, ALDH18A1, ALDH5A1, ALDH8A1, ALDOA, ALG13, ALKBH5, ALYREF, AMBP, ANAPC7, ANG, ANKRD28, ANKRD30A, ANKS6, ANO2, ANXA2, ANXA5, AP3D1, APCS, APEX1, APOA1, APOA2, APOA4, APOB, APOC1, APOC2, APOC3, APOC4, APOD, APOE, APOH, APOL1, APOM, ARAP1, ARCN1, ARF3, ARF4, ARGLU1, ARHGEF2, ARID4B, ARIH2, ARL1, ARL6IP4, ASF1A, ASH2L, ASNS, ASXL1, ATAD3A, ATG2B, ATP1A1, ATP2A2, ATP5F1A, ATP5F1B, ATP5F1C, ATP5IF1, ATP5MF, ATP5PB, ATP5PO, ATP7B, ATRN, ATXN10, ATXN2, ATXN2L, AVEN, AXL, AZGP1, BAG2, BANF1, BANP, BASP1, BAZ1A, BAZ1B, BAZ2A, BCAS2, BCLAF1, BCOR, BEND3, BLM, BLMH, BMS1, BOLA2B, BOP1, BRCC3, BRD2, BRD9, BRIX1, BTD, BUB3, BYSL, C11orf98, C19orf47, C19orf53, C1QA, C1QB, C1QBP, C1QC, C1R, C1S, C1orf35, C2, C3, C4A, C4BPA, C4BPB, C4B_2, C5, C5orf24, C6, C7, C8A, C8B, C8G, C8orf33, C9, CA1, CA2, CAD, CAGE1, CALD1, CALR, CAND1, CAPNS1, CAPRIN1, CAPZA1, CAPZA2, CAPZB, CASP14, CAV1, CBLN1, CBS, CBX1, CBX3, CBX5, CCAR2, CCDC124, CCDC137, CCDC59, CCDC8, CCDC86, CCDC88A, CCN3, CCT2, CCT3, CCT4, CCT5, CCT6A, CCT7, CCT8, CD14, CDC37, CDC5L, CDIPT, CDK1, CDK4, CDK9, CEBPG, CELF1, CENPB, CEP135, CEP170, CEP72, CETN2, CFAP57, CFB, CFD, CFH, CFHR5, CFI, CFL1, CFP, CGGBP1, CHAF1B, CHCHD3, CHCHD4, CHD1, CHD1L, CHD2, CHD4, CHERP, CHFR, CHL1, CHLSN, CHMP1A, CHMP2B, CHMP5, CHORDC1, CHTOP, CIAO2B, CIRBP, CKAP2, CKAP5, CKB, CKMT2, CLASP2, CLCC1, CLEC3B, CLIC2, CLNS1A, CLTC, CLU, CMAS, CMBL, CNBP, CNDP1, COL14A1, COL6A1, COL6A3, COPA, COPB1, COPB2, COPE, COPG1, COPG2, COPRS, CORO1A, CORO1C, COX5A, COX6C, CP, CPB2, CPN1, CPN2, CPNE3, CPOX, CPS1, CPSF1, CPSF3, CPSF4, CPSF6, CREB1, CRIPT, CRKL, CRTAC1, CRYAB, CS, CSDE1, CSE1L, CSK, CSNK1E, CSNK2A2, CSRP2, CST3, CSTB, CTNNA1, CTNNBL1, CTPS1, CTTN, CUX1, CWC22, CWC25, CWF19L2, CYCS, CYFIP1, DAP3, DARS1, DAZAP1, DBN1, DBNL, DBR1, DCAF1, DCAF13, DCAF7, DCD, DCPS, DCTN1, DCTN2, DCTPP1, DDB1, DDX1, DDX10, DDX17, DDX18, DDX19A, DDX19B, DDX20, DDX21, DDX24, DDX27, DDX28, DDX31, DDX39B, DDX3X, DDX41, DDX47, DDX5, DDX50, DDX52, DDX54, DDX56, DDX6, DEK, DENND4C, DENR, DERPC, DES, DHPS, DHX15, DHX30, DHX35, DHX36, DHX37, DHX38, DHX40, DHX9, DICER1, DKC1, DLAT, DNAJA1, DNAJA2, DNAJA3, DNAJB6, DNAJC10, DNAJC2, DNAJC7, DNAJC9, DNMT1, DNTTIP2, DOCK4, DOCK7, DPY19L1, DRG1, DROSHA, DSG1, DSP, DSTN, DTD1, DUSP11, DUT, DYNC1I2, DYNC2I1, DYNLL1, DYNLL2, DYNLRB1, DYNLRB2, EBNA1BP2, ECH1, ECM1, ECPAS, EDF1, EED, EEF1A1, EEF1B2, EEF1D, EEF1E1, EEF1G, EEF2, EEFSEC, EFTUD2, EHD3, EIF1AX, EIF1AY, EIF2AK2, EIF2B4, EIF2S1, EIF3A, EIF3C, EIF3CL, EIF3D, EIF3E, EIF3F, EIF3G, EIF3I, EIF4A1, EIF4A3, EIF4B, EIF4E, EIF4EBP1, EIF4ENIF1, EIF4G1, EIF4H, EIF5, EIF5A, EIF5B, ELAVL1, ELMO2, ELOA, EMD, EMG1, ENO1, ENO3, ENY2, EPB41L3, EPRS1, ERH, ERLIN2, EWSR1, EXOSC10, EXOSC4, EXOSC5, EXOSC6, EXOSC9, F12, F13A1, F13B, F2, F5, F9, FAM120A, FAM133A, FAM32A, FARSA, FASN, FAU, FBL, FBXO11, FCGBP, FCGR3A, FCGR3B, FEN1, FETUB, FGA, FGB, FGF2, FGG, FHL1, FIP1L1, FKBP3, FLG2, FLNA, FLNC, FMN1, FMNL2, FMR1, FN1, FN3KRP, FRG1, FRYL, FTSJ3, FUBP1, FUS, FXR1, FXR2, G3BP1, G3BP2, GAPDH, GAR1, GARS1, GART, GATA6, GATAD2A, GC, GCLM, GEMIN2, GEMIN5, GEMIN6, GEMIN7, GFPT1, GGCT, GLO1, GLOD4, GLYR1, GMPS, GNL2, GNL3, GNL3L, GPATCH4, GPATCH8, GPLD1, GPS1, GPX4, GRB2, GRK2, GRSF1, GRWD1, GSK3B, GSN, GSPT2, GSR, GSTM3, GSTP1, GTF2I, GTF3C5, GTPBP1, GTPBP4, H1-0, H1-10, H1-3, H1-5, H2AC17, H2AC8, H2AZ1, H2BC11, H2BC12, H3-7, H3C12, H4C16, HABP2, HADH, HADHA, HAGH, HAUS4, HAX1, HBA2, HBB, HBD, HDAC1, HDAC2, HDDC2, HDGF, HDGFL2, HDHD5, HDLBP, HDX, HGFAC, HIGD1C, HINT1, HIRA, HLA-A, HLTF, HMBOX1, HMGA1, HMGA2, HMGB1, HMGB2, HNRNPA0, HNRNPA1, HNRNPA2B1, HNRNPA3, HNRNPAB, HNRNPC, HNRNPD, HNRNPDL, HNRNPF, HNRNPH1, HNRNPH2, HNRNPH3, HNRNPK, HNRNPL, HNRNPM, HNRNPR, HNRNPU, HNRNPUL1, HNRNPUL2, HOXA13, HOXA5, HOXB9, HOXD11, HOXD13, HP, HP1BP3, HPRT1, HPS1, HPX, HRG, HRNR, HSD17B10, HSD17B12, HSDL2, HSP90AA1, HSP90AB1, HSPA1B, HSPA4, HSPA5, HSPA8, HSPA9, HSPD1, HSPE1, HSPG2, HSPH1, HUWE1, IARS1, IDH3B, IGF2BP1, IGF2BP2, IGF2BP3, IGFALS, IGLL5, IK, ILF2, ILF3, ILK, IMMT, IMPDH1, IMPDH2, INHBC, IPO4, IPO5, IPO8, IRS4, ITGA2B, ITIH1, ITIH2, ITIH3, ITIH4, IVNS1ABP, JAK1, JPT2, JUP, KARS1, KATNA1, KCTD12, KCTD17, KCTD2, KCTD5, KDM1A, KEAP1, KHDRBS1, KHSRP, KIAA1671, KIF11, KIF22, KIF23, KIF2A, KIF5B, KLC1, KLKB1, KLRK1, KMT2A, KNG1, KNOP1, KPNA2, KPNA3, KPNA5, KPNB1, KRI1, KRT1, KRT10, KRT14, KRT16, KRT17, KRT2, KRT5, KRT6A, KRT6B, KRT9, L3MBTL3, LACTB, LAGE3, LANCL1, LANCL2, LARP1, LARP4, LARS1, LAS1L, LBP, LBR, LDHA, LDHB, LEF1, LGALS3BP, LIG3, LMNA, LMNB1, LMNB2, LPA, LPP, LRCH1, LRG1, LRPPRC, LRRC47, LRRC59, LSM11, LSM14A, LSM14B, LSM2, LSM3, LSM4, LSM6, LTV1, LUC7L2, LUC7L3, LUM, LYAR, LYN, LYVE1, LYZ, MACROH2A1, MAEA, MAGOHB, MANF, MAP3K7, MAP4, MAPK1, MAPK3, MARCKSL1, MARS1, MASP1, MASP2, MAT2A, MAT2B, MATR3, MAX, MAZ, MB, MBL2, MCM2, MCM3, MCM4, MCM5, MCM6, MCM7, MCM8, MCTS1, MDC1, MDH2, MDN1, MECP2, MGA, MKI67, MKNK1, MMS19, MORC2, MORF4L2, MOXD1, MPG, MPHOSPH10, MPHOSPH6, MPLKIP, MRE11, MRM3, MRPL11, MRPL12, MRPL14, MRPL51, MRPL54, MRPL57, MRPS11, MRPS12, MRPS14, MRPS18B, MRPS2, MRPS21, MRPS22, MRPS23, MRPS24, MRPS25, MRPS26, MRPS27, MRPS28, MRPS31, MRPS34, MRPS35, MRPS5, MRPS6, MRPS7, MRPS9, MRTO4, MSH2, MSN, MST1, MT-ATP8, MT-CO2, MTA2, MTCH2, MTF2, MTHFD1, MTHFD1L, MTPN, MYBBP1A, MYC, MYH10, MYH7, MYH9, MYL12B, MYL2, MYL6, MYL6B, MYLK, MYOM1, NACA, NADK2, NAP1L1, NARS1, NASP, NAT10, NCAPD2, NCAPG, NCAPH, NCBP1, NCOA5, NDUFA5, NDUFS1, NDUFS2, NDUFS3, NECTIN1, NEDD8, NFX1, NFYA, NFYC, NHP2, NIFK, NKAP, NKAPD1, NKRF, NKX1-1, NKX2-4, NME1, NOB1, NOC3L, NOC4L, NOL6, NOL7, NOLC1, NONO, NOP14, NOP16, NOP2, NOP53, NOP56, NOP58, NOSIP, NPEPPS, NPM1, NRDE2, NSMCE3, NSUN2, NTPCR, NUCLEOLIN, NUDC, NUFIP2, NUMA1, NUP107, NUP155, NUP205, NUP93, NUSAP1, OAF, OAT, OBI1, ODR4, OGT, OLA1, OR13C3, OR5AU1, ORM1, ORM2, OSBPL2, OTUD4, P4HB, PABPC1, PABPC4, PABPN1, PACSIN3, PAICS, PARK7, PARP1, PARP2, PAX6, PBK, PCBP1, PCBP2, PCGF6, PCLO, PCMT1, PCNA, PCNP, PCNX4, PCOLCE, PDAP1, PDCD11, PDCD4, PDCD6IP, PDE10A, PDHB, PDIA3, PDIA4, PDIA6, PDLIM1, PDLIM7, PEBP1, PES1, PF4, PFAS, PFDN2, PFKFB3, PFN1, PFN2, PGAM1, PGAM5, PGK1, PGLYRP2, PHAX, PHB1, PHB2, PHF3, PHF6, PHGDH, PHOX2B, PHYHIPL, PIN4, PINX1, PIP, PITHD1, PKM, PLG, PLRG1, PLS3, PM20D2, PMPCB, PNN, PNO1, PNPO, POLDIP3, POLR1C, POLR1D, POLR2B, POLR2C, POLR2H, PON1, POP1, PPA1, PPBP, PPHLN1, PPIA, PPIB, PPIG, PPIL1, PPIL4, PPM1B, PPM1G, PPP1CB, PPP1CC, PPP2CB, PPP2R1A, PPP2R1B, PPP2R2A, PPP4C, PPP6C, PPP6R1, PPP6R2, PPP6R3, PRC1, PRDX1, PRDX2, PRDX3, PRDX4, PRDX6, PREPL, PRH2, PRKAR2A, PRKCSH, PRKDC, PRMT1, PRMT3, PRMT5, PROS1, PRP4K, PRPF19, PRPF3, PRPF31, PRPF38B, PRPF39, PRPF4, PRPF6, PRPF8, PRPS1, PRPS1L1, PRRC2A, PRRC2C, PRSS38, PSIP1, PSMA1, PSMA2, PSMA4, PSMA5, PSMB1, PSMB2, PSMB4, PSMB5, PSMC1, PSMC2, PSMC3, PSMC4, PSMC5, PSMC6, PSMD1, PSMD11, PSMD2, PSMD3, PSMD4, PSMD6, PSMD7, PSME3, PSPC1, PSTPIP2, PTBP1, PTCD3, PTGDS, PTGES3, PTS, PUM3, PURA, PWP1, PYCR2, PYCR3, PZP, QARS1, QPRT, RAB10, RABGGTB, RAC1, RACGAP1, RACK1, RAD21, RAD23B, RAE1, RALY, RAN, RANBP9, RAP1GDS1, RARS1, RB1CC1, RBBP4, RBBP6, RBBP7, RBM10, RBM12, RBM12B, RBM14, RBM15, RBM17, RBM25, RBM27, RBM28, RBM3, RBM34, RBM39, RBM4, RBM5, RBM6, RBM8A, RBMX, RBMX2, RBMXL1, RBP4, RCC2, RCL1, RCN2, RCOR1, REPIN1, RFC1, RFC2, RFC3, RFC4, RFC5, RFX1, RIDA, RIF1, RIOK1, RIOX2, RNASE4, RNF113A, RNF2, RNH1, RNPS1, ROBO1, RP9, RPA1, RPA2, RPA3, RPF2, RPL10, RPL10A, RPL11, RPL12, RPL13, RPL13A, RPL14, RPL15, RPL17, RPL18, RPL18A, RPL19, RPL21, RPL22, RPL22L1, RPL23, RPL23A, RPL24, RPL26, RPL27, RPL27A, RPL28, RPL29, RPL3, RPL30, RPL31, RPL32, RPL34, RPL35, RPL35A, RPL36, RPL36A, RPL37A, RPL38, RPL39, RPL4, RPL5, RPL6, RPL7, RPL7A, RPL8, RPLP0, RPLP1, RPLP2, RPN1, RPS10, RPS11, RPS12, RPS13, RPS14, RPS15, RPS15A, RPS16, RPS17, RPS18, RPS19, RPS2, RPS20, RPS21, RPS23, RPS24, RPS25, RPS26, RPS27, RPS27A, RPS28, RPS29, RPS3, RPS3A, RPS4X, RPS5, RPS6, RPS7, RPS8, RPS9, RPSA, RPSA2, RRBP1, RREB1, RRP1, RRP12, RRP15, RRP1B, RRP9, RRS1, RSL1D1, RTCB, RTF2, RTN3, RTRAF, RUVBL1, RUVBL2, RYR1, S100A10, S100A7, S100A9, SAA1, SAA2, SAFB, SAFB2, SAMD1, SAMHD1, SAP18, SARNP, SART1, SATB1, SCIN, SCYL2, SDHA, SEC16A, SEC61G, SERBP1, SERPINA1, SERPINA10, SERPINA3, SERPINA4, SERPINA5, SERPINA6, SERPINA7, SERPINB6, SERPINC1, SERPIND1, SERPINF1, SERPINF2, SERPING1, SERPINI2, SF1, SF3A1, SF3A3, SF3B1, SF3B2, SF3B3, SF3B4, SF3B5, SF3B6, SFPQ, SHBG, SHISA7, SKP1, SLAIN2, SLBP, SLC15A3, SLC16A1, SLC19A3, SLC25A1, SLC25A10, SLC25A12, SLC25A3, SLC25A5, SLC25A6, SLC4A1, SMARCA5, SMARCD3, SMC1A, SMC2, SMC3, SMC4, SMCHD1, SMN2, SMNDC1, SND1, SNRNP200, SNRNP70, SNRPA, SNRPB, SNRPD1, SNRPD2, SNRPD3, SNRPE, SNRPF, SNU13, SNW1, SOD1, SON, SORBS2, SPATA3, SPATA31A1, SPEN, SPIN1, SPINDOC, SPINK5, SPOUT1, SPTAN1, SPTBN1, SRBD1, SREK1IP1, SRP14, SRP72, SRP9, SRPK1, SRPK2, SRPRB, SRRM1, SRRM2, SRRT, SRSF1, SRSF10, SRSF2, SRSF3, SRSF4, SRSF5, SRSF6, SRSF7, SRSF9, SSB, SSBP1, SSR1, SSR4, SSRP1, SSU72, ST8SIA6, STAU1, STEEP1, STIP1, STK38, STK38L, STRAP, STRBP, STUB1, STX7, STX8, STXBP5L, SUB1, SUMO2, SUMO3, SUPT16H, SURF6, SUZ12, SYNCRIP, TAB1, TAB2, TAB3, TAF15, TAF2, TARDBP, TBC1D10B, TBL3, TBR1, TCF25, TCF7L2, TCHHL1, TCOF1, TCP1, TECR, TES, TEX15, TF, TFAM, TFAP2A, TFAP4, TFCP2, TFG, TGFBI, THBS1, THOC3, THOC5, THOC6, THOC7, THRAP3, TIPRL, TKT, TLN1, TMA16, TMEM263, TMEM33, TMPO, TMSB10, TMSB4X, TMX1, TNNT2, TNPO1, TNRC6B, TOE1, TOMM22, TOP1, TOP2A, TOP2B, TP53, TPI1, TPM1, TPM3, TPM4, TPPP3, TRA2A, TRA2B, TRAP1, TRIM21, TRIM27, TRIM28, TRIM65, TRIP12, TRIP6, TRIR, TRMT10C, TRMT6, TRPM6, TSLIG3A, TSLIG3B, TSR1, TTC21B, TTC27, TTC28, TTN, TTR, TUBA1A, TUBA1B, TUBA1C, TUBB, TUBB2A, TUBB4A, TUBB4B, TUBB6, TUBG1, TUFM, TULP4, TWNK, TXN, TXNDC12, TXNDC5, U2AF1, U2AF2, U2SURP, UBA1, UBAP2, UBAP2L, UBE2I, UBE2L3, UBE2L5, UBL5, UBR5, UBTF, UHRF1, UPF1, UPF3B, UQCRC1, UQCRC2, UQCRQ, USF3, USP7, USP9X, UTP14A, UTP18, VAPA, VAPB, VARS1, VBP1, VCL, VCP, VDAC1, VDAC2, VDAC3, VIM, VIRMA, VRK3, VTN, VWF, WDR1, WDR12, WDR26, WDR33, WDR5, WDR77, WDR82, WIZ, WRN, WTAP, XPC, XPO1, XRCC1, XRCC5, XRCC6, XRN2, YBX1, YBX3, YLPM1, YTHDC1, YTHDC2, YTHDF2, YWHAB, YWHAE, YWHAG, YWHAH, YWHAQ, YWHAZ, ZBTB10, ZBTB2, ZC3H11A, ZC3H13, ZC3H15, ZC3H18, ZC3H4, ZC3HAV1, ZCCHC17, ZCCHC24, ZFHX4, ZFR, ZNF148, ZNF197, ZNF207, ZNF281, ZNF326, ZNF512B, ZNF638, ZNF639, ZNF706, ZNF768, ZRANB2, ZSCAN5B, ZW10
